Source: Rummagene, which extracts columns of genes from supplementary tables. Genes are given as human symbols even where the study used another organism, and not in the table's order.

Genes (5): COMT, P2RX7, PCSK6, SCN9A, TRPV1
Column: v1.xml-Table_1-Gene; v1.xml-Table_1-Encodedprotein

Paper: PMC4151882
